Paper: PMC7732649
Source: Rummagene, which extracts columns of genes from supplementary tables. Genes are given as human symbols even where the study used another organism, and not in the table's order.

Column: Table_4.xls-Sheet1-Gene
Caption: Click here for additional data file
Genes (1569): A4GALT, AADAT, AARD, ABCC2, ABHD17C, ABHD8, ABLIM1, ACAP1, ACBD5, ACOX2, ACSS1, ACSS2, ACSS3, ACTA2, ACTN1, ACY1, ADAM19, ADAM23, ADAM28, ADAM9, ADAMTS10, ADAMTS17, ADAP1, ADCY1, ADCY4, ADCY5, ADD2, ADGRF1, ADGRF4, ADGRG1, ADGRG7, ADGRL2, ADHFE1, ADIRF, ADORA2A, ADORA2B, ADPRH, ADTRP, AFAP1, AGR2, AHDC1, AHNAK, AHNAK2, AIFM2, AK3, AKNA, AKR1B1, AKR1E2, AKR7A3, AKR7L, AKT3, ALDH3B1, ALG10B, ALKBH3, ALPG, ALPK3, AMACR, AMN, AMOTL1, AMT, ANGPTL2, ANKRD22, ANKRD40CL, ANKRD53, ANKRD6, ANO5, ANPEP, ANTXR2, ANXA4, ANXA9, AOPEP, AP1AR, AP3B2, APBB1, APBB1IP, APOA1, APOBEC3C, APOBEC3D, APOBEC4, APOLD1, AQP1, AQP5, ARHGAP25, ARHGAP27, ARHGAP30, ARHGDIB, ARHGEF10, ARHGEF16, ARHGEF17, ARHGEF25, ARHGEF28, ARL11, ARL14, ARL4D, ARL6IP1, ARSJ, ARTN, AS3MT, ASB2, ASPHD1, ATAD3C, ATP11A, ATP1A1, ATP1B1, ATP2C2, ATP8A1, ATP8A2, AXIN2, B3GALNT1, B3GNT7, B3GNT8, B4GALNT4, BAIAP2, BAIAP2L1, BAMBI, BARX1, BARX2, BATF, BBS10, BCAR1, BCL11A, BCL2L1, BCL2L10, BCL2L15, BEND4, BEND5, BEST4, BHMT, BHMT2, BIK, BIN2, BMP7, BNIP3, BNIP5, BRD10, BST2, BTLA, BTN3A3, BZW2, C12orf75, C16orf54, C17orf107, C1GALT1, C1QTNF3, C1QTNF4, C1orf115, C1orf116, C1orf162, C1orf210, C1orf226, C2CD4B, C6orf132, C6orf136, C8orf48, CA12, CA8, CABLES1, CABYR, CACNA2D2, CACNG4, CADM1, CADPS, CALML4, CAMK2N1, CAMKV, CAND2, CANT1, CAPN5, CAPN8, CAPN9, CAPS, CARD11, CARD14, CASP1, CBLC, CBX6, CCDC106, CCDC122, CCDC169, CCDC181, CCDC24, CCDC25, CCDC8, CCDC80, CCDC88B, CCL15, CCL28, CCN6, CCND2, CCNI2, CCNJL, CCR5, CD19, CD2, CD247, CD27, CD37, CD3D, CD3E, CD3G, CD4, CD40, CD44, CD46, CD52, CD55, CD6, CD79A, CD79B, CDC42BPG, CDC42EP1, CDH1, CDH17, CDIP1, CDK20, CDKL2, CDKN1C, CDO1, CDR2L, CDS1, CDX1, CDX2, CEACAM5, CEACAM6, CEBPG, CEP126, CEP15, CEP55, CERS4, CES2, CES3, CES4A, CFAP20DC, CFAP251, CFAP300, CFAP90, CFAP91, CFB, CFLAR, CGN, CGREF1, CHDH, CHFR, CHGB, CHKA, CHMP4C, CHRNE, CHST10, CHST11, CHST2, CHST3, CHST5, CIART, CIBAR1, CIMAP3, CLDN10, CLDN15, CLDN18, CLDN23, CLDN3, CLDN4, CLDN7, CLEC14A, CLEC2L, CLGN, CLIC6, CLIP3, CLIP4, CLRN3, CMBL, CMTM3, CMTM8, CMYA5, CNDP2, CNKSR1, CNNM1, CNOT11, CNR1, CNRIP1, CNTNAP1, COG3, COL1A1, COL9A3, COLGALT2, COP1, CORO1A, CORO2A, COTL1, COX7A1, CPE, CPLANE1, CPNE5, CPNE8, CRABP1, CRACR2A, CREB3L1, CRLS1, CSRP1, CTBP2, CTF1, CTNND2, CTSE, CTSF, CTTNBP2, CXCL17, CXCL3, CXCL5, CXCR5, CXCR6, CXXC5, CYBC1, CYP1B1, CYP2B6, CYP2S1, CYP2W1, CYP51A1, CYSTM1, CYTIP, DACT2, DAGLA, DAP3, DAPK1, DAPP1, DBN1, DBNDD1, DCANP1, DCBLD2, DCDC2, DDC, DDO, DDR1, DDR2, DDX43, DEMA1, DEPDC1, DEPDC7, DES, DGAT1, DGKQ, DHCR24, DHCR7, DIPK1B, DKK1, DLGAP3, DLX3, DLX6, DMRTA1, DNAAF11, DNAH14, DNAJA4, DNALI1, DOCK8, DOK2, DOK3, DOK4, DPP4, DPY19L2, DQX1, DSP, DTNA, DTX3, DUOXA1, DUSP23, DUSP4, DUSP5, DVL1, DYM, DYRK1B, DZIP1, DZIP1L, ECHDC3, EDNRA, EEF1A2, EEPD1, EFCAB11, EFHD1, EFHD2, EFNA1, EFS, EHD3, EID3, EIF2AK1, EIF5A2, ELAPOR1, ELAPOR2, ELF3, ELF5, ELMO1, ELMO3, ELOVL4, ELOVL5, EMILIN1, EMILIN3, EML1, EMP2, ENPP4, ENPP5, ENTPD3, ENTPD5, EPB41L3, EPB41L4B, EPCAM, EPDR1, EPHA2, EPHB1, EPHB2, EPHB3, EPHX1, EPHX3, EPHX4, EPM2AIP1, EPN3, EPS8L3, ERBB2, ERBB3, ERG, ERGIC1, ERICH5, ERMP1, ERN2, ERO1B, ESRP1, ESRP2, ESYT3, ETNK2, ETS2, EVC2, EVI2A, EVI2B, EXO5, EXPH5, EYA2, EZR, F11R, F2RL1, F5, F7, FABP1, FADS1, FADS2, FAH, FAM110C, FAM124B, FAM181B, FAM184A, FAM221A, FAM241B, FAM24B, FAM3B, FAM3D, FAM50B, FAM78A, FAM90A1, FARP1, FAS, FBLIM1, FBN1, FBP1, FBXL22, FBXL6, FBXO17, FBXO27, FCMR, FERMT3, FES, FEZ1, FGF2, FGFR1, FGFR2, FGFR3, FGFR4, FGR, FIGN, FKBP10, FKBP1B, FLI1, FMNL1, FMNL3, FOLR1, FOXA3, FOXH1, FOXJ1, FOXP1, FOXP4, FRZB, FSTL1, FUOM, FUT3, FUT6, FUZ, FZD10, FZD4, FZD5, FZD6, FZD7, FZD9, GABRB3, GABRP, GAL, GAL3ST2, GALE, GALNT14, GALNT3, GALNT6, GAMT, GAS2L1, GATA6, GATAD1, GBGT1, GCKR, GCNT3, GDAP1, GDPD3, GFRA3, GFUS, GGH, GGT1, GGT6, GGT7, GHR, GIPC2, GJA4, GJB3, GJB5, GJC2, GLDC, GMDS, GNAI1, GNB4, GNE, GNG11, GOLT1A, GP2, GPA33, GPBP1, GPER1, GPR132, GPR158, GPR18, GPR183, GPR25, GPR27, GPR37, GPR65, GPRC5A, GPRC5B, GPRC5C, GPSM3, GPT, GPX7, GRB7, GREB1L, GRHL2, GRIN2D, GRTP1, GSDMB, GSDME, GSTA4, GSTM3, GSTM5, GSTO2, GTSF1, GUCY2C, GYPC, H1-0, H2AC25, H2BC9, H3-5, H3C8, HAAO, HABP2, HACD4, HAL, HAND2, HCAR1, HCLS1, HCN4, HDGFL3, HENMT1, HHEX, HLA-B, HLA-DMA, HLA-DMB, HLA-DOB, HLA-DPA1, HLA-E, HLA-F, HLTF, HMGCS1, HMGCS2, HNF1A, HNF1B, HNF4A, HNRNPF, HOMER2, HOOK1, HOXA1, HOXA10, HOXA11, HOXA13, HOXA2, HOXA4, HOXA5, HOXA6, HOXA7, HOXB13, HOXB2, HOXB3, HOXB4, HOXB6, HOXB7, HOXB8, HOXC10, HOXC11, HOXC13, HOXC9, HOXD1, HSD11B1L, HSD11B2, HSD17B1, HSD17B2, HSPA2, HSPB2, HUNK, HYAL1, HYCC1, HYDIN, ICA1, ICAM3, IFFO1, IFITM1, IFNLR1, IGF2BP1, IGF2BP3, IGFALS, IGFBP2, IGFBP4, IGFBPL1, IGFLR1, IGSF22, IL1RN, IL20RA, IL2RB, IL36R, INA, INAVA, INHA, INPP5D, INTS9, IQGAP2, IRAK3, IRF1, IRF4, IRS1, IRS2, IRX2, IRX3, ISYNA1, ITGA9, ITGAL, ITPKA, ITPKB, ITPRIPL1, JAML, JPH1, JSRP1, JUP, KANK2, KCNA3, KCNE3, KCNG1, KCNH2, KCNH8, KCNJ12, KCNJ8, KCNK5, KCNMB3, KCNN4, KCTD1, KCTD9, KDELR3, KDF1, KHDC1, KIAA1586, KIAA1614, KIF12, KIF1A, KIF6, KIRREL2, KLC4, KLF4, KLF5, KLF7, KLHDC8B, KLHL14, KLHL3, KLHL38, KLHL6, KLRG2, KRABD3, KRIT1, KRT17, KRT19, KRT20, KRT7, L3MBTL3, L3MBTL4, LAD1, LAG3, LAMA4, LAPTM4B, LAPTM5, LAT, LAX1, LCK, LCN2, LCP1, LDB3, LDHB, LDHC, LDHD, LDLRAD3, LEFTY1, LGALS2, LGALS3, LGALS4, LGALS9, LGI4, LGR4, LIMD2, LIME1, LIN7A, LIPC, LIPE, LIPG, LLGL2, LMNA, LMO4, LMTK1, LMTK3, LMX1B, LPIN2, LPIN3, LPXN, LRATD1, LRATD2, LRFN4, LRG1, LRIF1, LRP12, LRRC34, LRRC4, LRRC43, LRRC8E, LRRN1, LTA, LTBP3, LXN, LY6K, LY86, LYNX1, LZTS2, M1AP, MAB21L2, MACIR, MACROH2A2, MAD2L1, MAL2, MALL, MAP10, MAP3K14, MAP3K8, MAP4K2, MAP7, MAP7D1, MAP9, MAPK13, MAPK15, MAPK8IP1, MARK1, MARVELD2, MB21D2, MBOAT2, MCAM, MCMDC2, MCU, MECOM, MED12L, MEF2C, MEIS1, MEOX1, MESP1, MEST, MFAP3L, MFAP4, MFNG, MGME1, MGMT, MGST1, MIB2, MIPOL1, MKRN3, MLEC, MLF1, MLH1, MLPH, MMP15, MNMIP1, MOB3A, MOCOS, MOCS1, MOGAT2, MOGAT3, MOV10L1, MPST, MPV17L, MPZ, MRGPRF, MROH6, MS4A15, MSANTD4, MSC, MSLN, MST1R, MT1E, MTCL3, MTERF1, MTUS1, MUC1, MUC13, MUC17, MUC2, MUC20, MXRA7, MYADML2, MYCN, MYEF2, MYEOV, MYH10, MYH14, MYL9, MYO10, MYO1G, MYOCD, MYOZ3, MYRF, NAA35, NACAD, NAIF1, NALF1, NANOS3, NAPRT, NBEA, NBPF3, NCF4, NCKAP1L, NCOA6, NDFIP2, NDN, NDNF, NEBL, NECTIN4, NEFH, NEIL1, NETO2, NEU1, NHLRC1, NHSL3, NINL, NKAPL, NLRC5, NLRP2, NMNAT2, NOL4L, NOVA1, NPAS2, NPC1L1, NPDC1, NPSR1, NPTXR, NPY1R, NR0B2, NR1I2, NR2F6, NR3C1, NRCAM, NRG2, NRN1, NRP2, NRROS, NRSN2, NSD3, NSMF, NSUN7, NT5C3A, NT5C3B, NT5DC3, NUMBL, NUP210, NYNRIN, OBSL1, OGDHL, OLFM4, OLFML3, OPLAH, OSBP2, OSBPL3, OVOL1, P2RY1, P2RY2, P3H4, PABPC4L, PAIP2B, PAK6, PALLD, PALM, PAN3, PANX2, PARP14, PARP6, PARVA, PAX8, PCDHA4, PCDHAC1, PCDHAC2, PCDHB11, PCDHB2, PCDHB3, PCDHB5, PCDHB6, PCDHGA10, PCDHGA12, PCDHGA2, PCDHGA3, PCDHGB1, PCDHGB4, PCDHGB5, PCDHGB7, PCDHGC3, PCLO, PCSK1, PCSK9, PDE3B, PDE4B, PDE9A, PDGFRB, PDLIM4, PDS5B, PDZK1, PDZK1IP1, PEG10, PEG3, PER3, PERP, PFKFB2, PFN2, PGAP3, PGAP4, PGC, PGCKA1, PGGHG, PHETA2, PHGR1, PHYHD1, PHYHIPL, PIGR, PIK3C2G, PIK3CD, PIK3CG, PIK3R5, PIWIL1, PKDCC, PKIA, PKLR, PKMYT1, PKN3, PKP3, PLA2G12B, PLA2G2A, PLA2G2F, PLA2G3, PLA2G4F, PLAAT1, PLAAT2, PLAAT4, PLAC8, PLAGL1, PLCL2, PLEK, PLEKHA6, PLEKHB1, PLEKHG4, PLEKHG6, PLEKHN1, PLEKHO1, PLEKHS1, PLPP7, PLS1, PLVAP, PNMA1, PNPLA3, PODXL2, PON3, POPDC1, POPDC3, POU2AF1, POU2AF2, POU2AF3, PPARG, PPIE, PPM1E, PPP1R14A, PPP1R14C, PPP1R14D, PPP1R16A, PPP1R16B, PPP1R18, PPP1R1B, PPP1R3C, PPP1R9A, PPP2R2C, PRAME, PRAP1, PRC1, PRDM5, PRELID3B, PRKAA2, PRKCB, PRMT3, PRMT6, PROC, PROM1, PROM2, PROSER2, PROX1, PRR15L, PRSS21, PRSS23, PRSS3, PRSS8, PRXL2A, PSTPIP1, PTGER4, PTK7, PTP4A2, PTPN13, PTPN20, PTPN22, PTPN7, PTPRC, PTPRCAP, PTPRH, PTPRU, PYCR1, PYGB, PYGO1, QPCT, QPRT, RAB11FIP1, RAB17, RAB32, RAB34, RAB36, RAB40B, RAB40C, RADIL, RANBP17, RAPGEFL1, RASGEF1A, RASL10B, RASL11B, RASSF10, RBBP8NL, RBM24, RBM39, RBM47, RBP1, RBP5, RBPMS, RCSD1, RDX, REC8, REEP6, REG4, RELL2, RELN, RFTN1, RGL2, RGL3, RGL4, RGMA, RGS1, RGS5, RHBDL2, RHOBTB3, RHOD, RHOF, RHOH, RHOV, RIBC2, RIC3, RIN1, RIPK4, RIPPLY3, RND2, RNF114, RNF186, RNF212, RNLS, RORC, RPIA, RPL39L, RPP25, RRAS2, RSPH14, RTKN, RTN4IP1, RUNDC3A, RXFP4, RYR1, S100A14, S100A4, S100P, S1PR1, S1PR4, SAA1, SACK1A, SACK1E, SACK1F, SACK1H, SALL2, SALL4, SCAND3, SCARF1, SCD, SCG3, SCN8A, SCNN1A, SCRN1, SCTR, SDC1, SDK2, SDR42E1, SELENBP1, SEMA4B, SEMA4G, SEMA6A, SEPHS2, SERINC4, SERP2, SERPINA4, SERPINB6, SERPINF1, SFMBT1, SFMBT2, SFRP1, SFRP5, SFTA2, SGCE, SGK1, SGK2, SGPP2, SH3BP1, SH3BP4, SH3PXD2A, SH3PXD2B, SH3RF1, SH3RF3, SH3TC2, SHF, SHISA4, SHISAL2A, SIGLEC5, SIRPA, SIT1, SIX2, SKI, SLA, SLA2, SLAMF1, SLC12A4, SLC13A3, SLC16A3, SLC16A4, SLC17A9, SLC19A3, SLC22A17, SLC25A33, SLC28A2, SLC29A2, SLC29A4, SLC2A10, SLC30A2, SLC34A2, SLC35G2, SLC36A4, SLC37A1, SLC38A11, SLC38A3, SLC39A4, SLC39A5, SLC3A1, SLC43A1, SLC43A3, SLC44A4, SLC45A3, SLC46A3, SLC49A3, SLC50A1, SLC7A2, SLC7A4, SLC9A1, SLC9B2, SLCO3A1, SLCO4C1, SLFN12, SLFN12L, SLFN13, SLPI, SMAD4, SMC1B, SMC4, SMIM3, SMO, SMOC1, SMTN, SNAP25, SNCA, SNCAIP, SNRPN, SNX19, SNX20, SORBS1, SOSTDC1, SOWAHC, SOX10, SOX15, SOX17, SOX30, SOX7, SOX9, SP140, SP6, SPAG16, SPART, SPATC1L, SPDEF, SPDYC, SPESP1, SPI1, SPIRE1, SPIRE2, SPN, SPOCK2, SPON1, SPRY2, SPSB1, SQLE, SREBF1, SRGN, SRSF12, SSPN, ST14, ST3GAL4, ST6GALNAC1, ST6GALNAC3, ST8SIA1, STAMBPL1, STAT1, STAU1, STAU2, STC2, STEAP1, STK31, STK33, STOX2, STX1A, SULT1C2, SULT1C4, SULT4A1, SV2A, SVIL, SYCE1L, SYN2, SYNE4, SYNGR1, SYNPO2, SYT3, SYT7, SYT8, SYTL1, SYTL3, TAF7, TAGAP, TAGLN, TAL1, TAMALIN, TAP1, TAS1R1, TBC1D10C, TBCEL, TBX18, TBX6, TC2N, TCEA2, TCEA3, TCF21, TCF7L1, TDRD9, TDRP, TENT5A, TESC, TF, TFAP2A, TFAP2C, TFF1, TFF3, TFR2, TGFB3, TGFBI, THBD, THEMIS, THNSL2, TIE1, TIGIT, TIMP2, TIPE2, TLCD5, TLDC2, TLL1, TM4SF1, TM4SF20, TMC8, TMEM108, TMEM121, TMEM131L, TMEM132C, TMEM139, TMEM150B, TMEM171, TMEM176B, TMEM184A, TMEM200B, TMEM204, TMEM220, TMEM240, TMEM25, TMEM253, TMEM52, TMEM63A, TMEM74B, TMEM88, TMEM97, TMPRSS2, TMPRSS3, TMPRSS4, TMPRSS5, TNFAIP8, TNFRSF10C, TNFRSF11A, TNFRSF19, TNFRSF6B, TNFSF13, TNK2, TNNC1, TNS1, TNS4, TOGARAM1, TOR4A, TOX, TOX3, TPBG, TPD52, TPD52L1, TPM1, TPM2, TPPP3, TPST1, TRABD, TRAF1, TRAF3IP3, TRAF4, TRAM1L1, TRAPPC13, TRERF1, TRIM15, TRIM17, TRIM22, TRIM29, TRIM31, TRIM54, TRIM58, TRIP13, TRIP6, TRNP1, TRPM2, TRPS1, TRPV4, TSPYL5, TTBK1, TTC14, TTC22, TTC24, TTC7B, TTC9, TUB, TUSC1, TUSC3, TXLNB, TYW2, UBASH3A, UBE2E2, UCHL1, UGT1A6, ULBP3, UNC5CL, USH1C, USP1, UST, VANGL2, VAX2, VDR, VEGFA, VIL1, VILL, VIPR1, VIPR2, VPS35L, VPS37A, VSIG2, VSNL1, VSTM2L, VWA2, WASF3, WDR17, WFDC2, WIPF1, WNK2, WNK4, WNT10A, WNT5B, WSCD1, WTIP, XKR6, YBX2, ZAP70, ZBTB10, ZBTB7B, ZC3H12C, ZDBF2, ZDHHC2, ZFP28, ZFP3, ZFP30, ZFP37, ZFP82, ZFPM1, ZG16B, ZIK1, ZKSCAN7, ZNF134, ZNF135, ZNF141, ZNF155, ZNF160, ZNF175, ZNF208, ZNF214, ZNF215, ZNF229, ZNF254, ZNF256, ZNF257, ZNF260, ZNF268, ZNF274, ZNF280B, ZNF287, ZNF300, ZNF311, ZNF329, ZNF331, ZNF334, ZNF345, ZNF347, ZNF350, ZNF354C, ZNF382, ZNF415, ZNF418, ZNF419, ZNF420, ZNF429, ZNF43, ZNF454, ZNF461, ZNF470, ZNF471, ZNF480, ZNF486, ZNF502, ZNF506, ZNF512B, ZNF518B, ZNF521, ZNF525, ZNF528, ZNF529, ZNF530, ZNF544, ZNF549, ZNF556, ZNF559, ZNF569, ZNF570, ZNF572, ZNF577, ZNF578, ZNF582, ZNF583, ZNF585B, ZNF595, ZNF597, ZNF599, ZNF605, ZNF606, ZNF608, ZNF610, ZNF613, ZNF614, ZNF615, ZNF625, ZNF626, ZNF649, ZNF655, ZNF662, ZNF665, ZNF667, ZNF671, ZNF675, ZNF677, ZNF681, ZNF682, ZNF695, ZNF701, ZNF71, ZNF714, ZNF717, ZNF727, ZNF737, ZNF75A, ZNF772, ZNF773, ZNF790, ZNF793, ZNF808, ZNF813, ZNF816, ZNF83, ZNF835, ZNF844, ZNF85, ZNF853, ZNF879, ZNF880, ZNF93, ZSCAN12, ZSCAN18, ZSCAN23

Column: Table_5.xls-Sheet1-Gene
Caption: Click here for additional data file
Genes (39): APBB1, BEND5, CACNG4, CDO1, CEP55, CLEC2L, CXCL3, EPHX4, F5, FGFR4, FKBP10, GAMT, GFRA3, GHR, GNAI1, HOXA10, HSPB2, LRATD2, MOV10L1, NACAD, NKAPL, PARP14, PCDHB2, PCDHB6, PCDHGA2, PDGFRB, PHYHD1, PKIA, PKMYT1, PPP1R14A, QPCT, RNLS, SLC22A17, SNCAIP, STC2, SYNGR1, TMEM132C, TMEM240, ZNF662

Column: Table_3.xls-Sheet1-id
Caption: Click here for additional data file
Genes (1254): AADAC, ABCA1, ABCA2, ABCA4, ABCA6, ABCA8, ABCA9, ABCB5, ABCC11, ABCF2, ABCG2, ABCG4, ACADL, ACKR3, ACOT1, ACOT2, ACOT6, ACSM5, ACSS3, ACTA2, ACTR3C, ACVR1, ADAM28, ADAMTS18, ADAT3, ADCY10, ADD2, ADGRD1, ADGRG2, ADGRL2, ADH5, ADORA3, ADPRH, ADRA1A, ADRA1B, ADRA1D, ADRB3, AFAP1L1, AFDN, AFF2, AFF3, AFF4, AGTR2, AHCYL2, AIDA, AIRE, AK1, AKAP12, AKAP8, AKR1A1, AKR1B1, AKT3, ALB, AMHR2, ANAPC2, ANGPT1, ANGPT2, ANGPTL1, ANGPTL5, ANGPTL7, ANKRD1, ANKRD33, ANKRD34B, ANKRD50, ANKRD54, ANKRD6, ANO3, ANO4, AP1M1, AP4B1, APBB1, APLP2, APOA5, APOD, AR, ARHGAP6, ARK2C, ARMC12, ARMCX1, ARMH4, ARPP21, ARRDC3, ARSB, ARSK, ASB13, ASF1A, ASF1B, ASPA, ASPN, ASTN1, ATF7, ATG10, ATG4D, ATP13A1, ATP1B2, ATP2A1, ATP2B2, ATP2B3, ATP2B4, ATP6V1E1, ATP8A2, ATP8B2, ATXN1, AVPR1A, AVPR2, AXL, BAALC, BACH2, BASP1, BCHE, BEND5, BEND6, BEX4, BGN, BICDL1, BICDL2, BIK, BIN3, BLMH, BMPR1B, BMPR2, BNIP2, BNIP3, BORA, BPNT2, BRCC3, BRI3BP, C10orf90, C1QL2, C1QTNF2, C1QTNF3, C1QTNF4, C2CD4D, C5orf58, C6, C7, C8orf48, C9, CACNA2D3, CACNB2, CACNG4, CACTIN, CALCR, CAMSAP2, CAMSAP3, CAND2, CAP2, CAPN11, CARTPT, CASD1, CASP7, CAV1, CAVIN1, CAVIN2, CBLN4, CC2D2A, CCBE1, CCDC134, CCDC152, CCDC157, CCDC178, CCDC181, CCDC185, CCL16, CCN2, CCNDBP1, CCNF, CCNO, CCPG1, CD109, CD300LG, CD36, CD59, CD82, CDC25A, CDC37, CDC42BPG, CDCA2, CDH18, CDH2, CDH6, CDK15, CDO1, CEP55, CFHR4, CGB5, CHAF1A, CHEK1, CHRDL1, CHRFAM7A, CHRNA3, CHRNE, CHST1, CHST7, CHST8, CHST9, CHSY3, CIDEA, CILP, CLDN11, CLDN6, CLEC14A, CLEC2L, CLGN, CLRN3, CLTCL1, CMTM3, CMYA5, CNGA3, CNGB3, CNKSR2, CNR1, CNTN2, CNTN4, CNTNAP1, CNTNAP5, COL24A1, COL25A1, COL4A1, COL4A4, COL4A5, COLEC12, COMMD10, CPA6, CPEB1, CPLX3, CPNE8, CPT1C, CPZ, CRACR2B, CRB1, CRHR1, CRYGN, CSK, CSMD2, CST2, CST6, CTNNA3, CTNNAL1, CTSO, CXCL3, CXCR4, CXXC1, CYB561, CYB5R1, CYP19A1, CYP1B1, CYP26C1, CYP27C1, CYP2U1, CYP46A1, CYP4X1, CYP7B1, CYS1, CYTH3, CYTL1, DAB2, DBX2, DCBLD2, DCLK1, DCX, DDIT4L, DDRGK1, DDX19A, DDX39A, DDX55, DEGS2, DENND5A, DEPP1, DEXI, DGKQ, DHRS7, DIPK2B, DISC1, DLC1, DLGAP2, DLK2, DMRTC1B, DNAAF3, DNAAF9, DNAH8, DNASE1L2, DNM3, DNPEP, DOCK3, DOHH, DOK7, DOT1L, DPH2, DPH7, DPP10, DPP3, DPP6, DPYSL5, DRP2, DSE, DTNA, DTX1, DYNC1I1, DYNC1LI2, DYNC2H1, DZIP1, E2F1, E2F8, EBF1, EBF3, EBNA1BP2, ECM2, EDA, EDDM3A, EDNRA, EFEMP1, EFNA4, EFNA5, EGF, EGFLAM, EHD3, EID1, EIF1AD, EIF4G2, ELAVL3, ELL2, ELN, ELOVL2, ELOVL4, ELP5, EMCN, EML1, EMX2, ENG, ENOX1, ENTPD2, ENTPD8, EPB41L5, EPDR1, EPHX4, EPM2A, EPS15, ERBB4, ERG, ERRFI1, ESAM, EVI5, EWSR1, EZH2, F13B, F2R, F2RL3, F5, F8, FAAH, FABP4, FAM171B, FAM241A, FAM47C, FAM53B, FAM81B, FAM9C, FARSA, FAT1, FAT3, FAXDC2, FBLN1, FBLN5, FBXL2, FBXL5, FBXO17, FBXO27, FBXO38, FCRLB, FDX1, FEN1, FERMT2, FERMT3, FES, FGF14, FGFR4, FHL5, FKBP10, FKBP14, FKBP5, FLRT2, FLT4, FLVCR1, FMN2, FMO2, FMO3, FN1, FNDC1, FNDC8, FOXD2, FOXD4L1, FOXI2, FOXS1, FREM1, FRMD6, FRMD7, FSTL5, FTO, FXYD7, FYTTD1, FZD1, FZD2, GABARAPL2, GABRG1, GABRG2, GADD45B, GALNT13, GALNT16, GALNT17, GAMT, GASK1B, GCK, GDF3, GDF5, GDF6, GDF7, GEM, GFAP, GFRA3, GFRA4, GGT5, GGTA1, GHR, GHRL, GJA1, GJB2, GLDN, GLE1, GLIS2, GLP2R, GMIP, GMPPA, GNAI1, GNB5, GNS, GPC3, GPIHBP1, GPR146, GPR15, GPR152, GPR156, GPR17, GPR173, GPR176, GPR26, GPR34, GPR50, GPR85, GPRASP1, GPRASP2, GPRC6A, GPX3, GPX8, GRB10, GRB14, GREB1L, GRID1, GRIK2, GRIK3, GRIN2A, GRIPAP1, GRM1, GRTP1, GTPBP3, GTSE1, GUCY1A2, GULP1, GXYLT2, GYS2, H1-5, H2AC12, H2BW1, H4C2, HACD4, HAND1, HAVCR1, HBA1, HBA2, HBB, HBG2, HCFC2, HDX, HEYL, HFM1, HGF, HHIP, HIPK3, HLX, HOOK2, HOXA10, HOXD1, HP, HPCAL4, HS6ST3, HSPB2, HSPB9, HSPBP1, HTR1F, HTR2B, HTR2C, HYDIN, IDS, IFNGR2, IFNW1, IGF2, IGFBP1, IGFN1, IGSF21, IL1RAPL1, IL34, ILF3, INHBB, INPP5J, INTS10, IRGM, ISY1, ITGA5, ITGA6, ITGAV, ITIH1, ITIH3, JAM2, JAZF1, JCAD, JHY, KAT2B, KBTBD2, KCNA1, KCNA5, KCNA7, KCNB1, KCND2, KCNF1, KCNG3, KCNH3, KCNH7, KCNIP1, KCNJ8, KCNK4, KCNQ1, KCNT2, KERA, KIAA1328, KIAA1671, KIAA1755, KIF11, KIF19, KIF5C, KIRREL1, KLB, KLF16, KLF8, KLF9, KLHDC2, KLHDC8A, KLHL24, KLHL4, KLHL41, KPNA7, KRT79, KRTAP1-1, KRTCAP3, KY, KYNU, L3MBTL3, LAMA2, LAMB4, LAMC1, LAMP5, LARP6, LBH, LBP, LGR6, LHX6, LHX9, LIMS2, LIN7A, LMNB2, LMNTD2, LMX1A, LOX, LOXHD1, LPAR2, LPAR4, LPL, LRAT, LRATD2, LRCH2, LRP1B, LRRC26, LRRC34, LRRC45, LRRC4C, LRRC55, LRRC61, LRRC7, LRRIQ1, LRRN2, LRTM2, LSS, LTBP2, LTBP3, LURAP1, LYRM9, MAB21L1, MAGED1, MAGED4, MAGED4B, MAGEE1, MAGEE2, MAGEL2, MAGI2, MAMDC4, MAP10, MAP4K4, MAP6, MAP7D3, MAPK10, MAPK14, MARCKS, MARK2, MARVELD1, MAST3, MATN3, MAZ, MBL2, MCAT, MCC, MDGA2, MDP1, MED26, MED9, MEF2A, MEN1, MEOX2, METTL13, METTL21C, MFAP2, MFAP3, MFAP5, MFGE8, MIB1, MID2, MIEF1, MKNK2, MKX, MLEC, MLF1, MMP16, MMP23B, MMRN1, MMRN2, MNX1, MOGAT2, MORC3, MORF4L1, MOV10L1, MOXD1, MPDZ, MPO, MRO, MROH1, MROH2B, MRPL37, MS4A4A, MSANTD1, MTPAP, MTUS2, MUC15, MUSK, MXRA8, MYADM, MYCT1, MYL6, MYO16, MYO5A, MYO5C, MYORG, MYOZ3, MYPN, NACAD, NAP1L2, NAP1L3, NAV3, NCAM2, NCAPG2, NCKAP1, NCLN, NDNF, NDOR1, NECAB1, NEFL, NEK5, NEK9, NELFB, NEU2, NEUROG2, NFASC, NFE2L3, NGB, NGF, NHERF2, NHLRC4, NHS, NID1, NIPSNAP3B, NKAIN2, NKAIN4, NKAPL, NLGN3, NMBR, NME7, NMNAT1, NMUR1, NNMT, NOL12, NOP14, NOP9, NOS1, NOVA1, NOX5, NOXO1, NPAS3, NPC2, NPHP1, NPR3, NPTX1, NPW, NPY1R, NR3C1, NREP, NRG3, NRK, NRP1, NRSN1, NT5C1A, NTNG1, NUAK1, NUMBL, NUP58, NUP85, NUTM2D, NWD2, OGFOD1, OLFM3, OLFML1, OLFML2A, OLFML2B, OLIG2, OMP, ONECUT1, OPN3, OR11H4, OR3A1, OR6A2, ORC1, OSBPL1A, OSBPL6, OSBPL9, OSTM1, OTX2, P2RY11, P3H2, P3H3, PABPC1L2B, PABPC4L, PABPC5, PACS1, PAEP, PAF1, PALM, PAMR1, PANK1, PAPPA2, PAQR4, PARP14, PATE2, PATJ, PAXIP1, PCDH10, PCDH12, PCDH7, PCDH9, PCDHA10, PCDHA11, PCDHA12, PCDHA3, PCDHAC2, PCDHB12, PCDHB2, PCDHB3, PCDHB4, PCDHB5, PCDHB6, PCDHGA2, PCDHGA3, PCOLCE2, PCYT1B, PDE1A, PDE1B, PDE2A, PDGFC, PDGFD, PDGFRB, PDGFRL, PDK4, PDLIM3, PDSS1, PDZRN4, PER1, PES1, PEX5, PEX5L, PGAP6, PGF, PHF21B, PHKG2, PHLDB2, PHOX2A, PHYHD1, PHYHIP, PICK1, PIEZO2, PIF1, PIP4K2A, PIP4P2, PIPOX, PITX2, PJA2, PKD1L2, PKIA, PKMYT1, PKNOX2, PLAGL1, PLCL1, PLCXD3, PLOD2, PLPP1, PLPPR4, PLPPR5, PLSCR3, PLTP, PLVAP, PLXNC1, PNMA1, POLK, POLQ, POLR2I, POLRMT, POU3F3, POU6F1, POU6F2, PPEF1, PPM1E, PPP1R14A, PPP1R3B, PRCP, PRDM5, PRDM6, PRICKLE1, PRICKLE4, PRKD1, PRL, PRMT2, PROK1, PRR15, PRR15L, PRR18, PRR22, PRR5L, PRRT4, PRSS23, PRTG, PSD4, PSG9, PSMC6, PSME3IP1, PTCHD1, PTCHD4, PTGFR, PTHLH, PTPN14, PTPRD, PTPRQ, PTTG1IP, PWWP3B, PXDC1, PXDN, PYGM, PYGO1, QKI, QPCT, QPRT, RAB11FIP4, RAB17, RAB19, RAB31, RAB34, RAB8B, RABL6, RAD23A, RAI14, RANGAP1, RAP1GAP2, RARB, RASA4, RASGRF2, RASIP1, RASSF8, RAX2, RBFOX2, RBM14, RBM19, RBM43, RBMS1, RBMS3, RBP5, RCAN1, RECK, REPIN1, RERG, RERGL, RFTN2, RFX4, RGL1, RGS1, RGS2, RGS4, RGS5, RGS7BP, RNASEH2A, RNF144A, RNF150, RNF217, RNLS, ROBO4, ROR2, ROS1, RPGRIP1, RPH3A, RPL10A, RPRM, RPS18, RPS6KA1, RPS6KA5, RRH, RSRC2, RTL8B, RTL9, RUNX2, RXFP3, RYR3, S100Z, SACK1D, SACK1G, SALL2, SAMD1, SCN4A, SCN9A, SDC2, SDHA, SEC23A, SEC31A, SEMA3D, SENP7, SERPINA5, SERPINE1, SESTD1, SF3A3, SFRP4, SFRP5, SGCE, SGCG, SH3BP1, SH3GLB2, SHOX2, SHQ1, SIAH3, SIGIRR, SIGLEC5, SLC12A5, SLC16A12, SLC16A7, SLC18A2, SLC22A15, SLC22A16, SLC22A17, SLC25A15, SLC2A3, SLC30A3, SLC30A8, SLC35F1, SLC35F4, SLC45A1, SLC52A3, SLC5A1, SLC5A6, SLC7A1, SLC7A10, SLC7A14, SLC7A2, SLC7A3, SLCO1C1, SLCO2A1, SLIT2, SLIT3, SLITRK2, SLITRK4, SLITRK5, SLX4, SMAD5, SMARCA1, SMC1A, SMC2, SMCR8, SMYD1, SNAP47, SNAPC4, SNCA, SNCAIP, SNORC, SNX29, SOAT1, SOX17, SOX18, SOX5, SOX7, SP2, SP6, SPACA6, SPESP1, SPIN1, SPIRE1, SPOPL, SPSB4, SRGAP2, SRMS, SRPK3, SRRM4, SSBP2, SSPN, SSX2IP, ST14, ST3GAL6, ST6GAL2, ST6GALNAC3, ST8SIA6, STAC, STARD8, STC1, STC2, STEAP4, STK11IP, STK32A, STRIP2, STUM, SUGP1, SULT1C4, SURF6, SUSD5, SUV39H1, SVBP, SVEP1, SWSAP1, SYCE1, SYN1, SYN2, SYNGR1, SYPL2, SYT14, SYT3, SYT4, SYT6, TAB2, TACC1, TAF5, TAFA2, TAFA3, TAOK2, TBC1D1, TBR1, TBX18, TBX3, TBXA2R, TBXT, TCEA1, TCEAL5, TCEAL7, TCF4, TCF7L1, TDRP, TECR, TERB1, TERF2IP, TET1, TF, TFAP2B, TFAP4, TFDP1, TGFB2, TGFBR1, THBS1, THBS2, THOP1, THRB, THRSP, THSD7A, THSD7B, TIAM1, TIMM29, TIMP2, TLL1, TLR7, TMEFF2, TMEM102, TMEM108, TMEM132C, TMEM14C, TMEM164, TMEM171, TMEM176B, TMEM203, TMEM204, TMEM240, TMEM255A, TMEM259, TMEM37, TMEM45A, TMEM59L, TMEM74, TMEM88, TMOD1, TMPRSS3, TMSB15A, TMTC1, TNFAIP2, TNFAIP8, TNK1, TNMD, TPP1, TPRN, TPST1, TRABD, TRAF2, TRAM2, TRAP1, TRARG1, TREML4, TRIM25, TRIM29, TRIM6, TRIM63, TRIML2, TRMT1, TRO, TRPC3, TRPC4, TRPC6, TSC22D3, TSEN54, TSKS, TSPO2, TSPYL4, TTC22, TTC23, TTC29, TTC9C, TTF2, TTLL12, TXNDC9, TYK2, UACA, UBA2, UBAC1, UBAP2L, UBE2Q2, UBN1, UBQLN4, UCK2, UGT2B4, UGT3A1, UNC13C, UNC80, UPK1B, USF1, USP25, USP50, USP51, UVSSA, VAT1, VCAN, VCF1, VCL, VEGFB, VEZT, VPS35, VPS35L, VSIG8, VSTM2L, VWA5B1, VWC2, VWF, VXN, WDR17, WDR26, WDR4, WDR47, WDR83, WFDC8, WFIKKN2, WHAMM, WNT7A, WNT9B, XG, XKR3, ZBTB10, ZBTB16, ZBTB40, ZBTB7A, ZBTB8B, ZC2HC1A, ZFHX4, ZFPM2, ZFYVE21, ZFYVE27, ZMAT4, ZNF141, ZNF157, ZNF175, ZNF208, ZNF22, ZNF229, ZNF257, ZNF276, ZNF282, ZNF317, ZNF331, ZNF354C, ZNF365, ZNF483, ZNF513, ZNF521, ZNF528, ZNF568, ZNF653, ZNF660, ZNF662, ZNF727, ZNF823, ZNF883, ZSCAN12, ZSCAN23, ZSWIM6
